Source: Rummagene, which extracts columns of genes from supplementary tables. Genes are given as human symbols even where the study used another organism, and not in the table's order.

Genes (9): C5, POLR3F, MIEN1, C3, C7, C4A, C2, SUPT20H, CDK5RAP2
Column: ja5c07917_si_001.pdf-9-C27

Genes (7): TBL1XR1, NUCLEOLIN, CKLF, POLR3G, CD82, MIEN1, POLR3F
Column: ja5c07917_si_001.pdf-9-C19

Genes (8): C9, C7, C2, C4A, C12orf57, NR4A1, C3, C5
Column: ja5c07917_si_001.pdf-10-N10

Genes (5): CNOT11, POLR3E, POLR3F, C7, C3
Column: ja5c07917_si_001.pdf-34-C69

Paper: PMC12532197
